Source: Rummagene, which extracts columns of genes from supplementary tables. Genes are given as human symbols even where the study used another organism, and not in the table's order.

Genes (11): CCL1, CXCL13, IL10, IL13, IL1A, IL2, IL3, IL4, IL5, IL6, IL7
Column: pone.0272623.s003.docx-0-Target
Caption: Briefly, samples were incubated on membranes containing antibodies for 40 cytokines in duplicate (**S3 Table**)  Coordinates for 40 cytokines tested in cytokine assay.(DOCX)  Click here for additional data file

Paper: PMC9394802
